Paper: PMC2639000
Source: Rummagene, which extracts columns of genes from supplementary tables. Genes are given as human symbols even where the study used another organism, and not in the table's order.

Column: btn612.nxml--Orthol__Symbol
Caption: **Table 5**  The six top-ranked tuples from GOLTZ Dataset4PPP5CSMAD2SMAD7SMAD3PORCNSUFU
Genes (6): PORCN, PPP5C, SMAD2, SMAD3, SMAD7, SUFU
